Paper: PMC13130669 (part 1 of 3)
Gene lists read by software from the paper's tables and supplementary files (Rummagene). Names were converted to human gene symbols, whatever the organism studied; row order is not kept.

Column: mmc3.xlsx-Table_S2A-Oishi_et_al
Genes (612): AAK1, AASDHPPT, AATF, ABCC4, ABI2, ABI3BP, ACO2, ACSL5, ACTA2, ADAM23, ADAM8, ADAMTS2, ADGRA2, ADRA1A, AEBP1, AGR2, AGT, AHCTF1, AHR, ALCAM, ALDH1B1, ALDH2, ALDH3A2, ALOX5, ANG, ANGEL2, ANGPTL2, ANKEF1, ANXA9, AOC3, APCS, APTX, AQP4, AQP9, ARHGAP10, ARHGAP17, ARHGAP26, ARHGAP29, ARL4A, ARMCX5, ARRB1, ASB1, ATOSB, ATP13A3, ATP2A3, ATP5MG, ATP8B2, BACH1, BCAS1, BCL2L14, BCOR, BCS1L, BDH1, BGN, BMP1, BMPR1A, BNC2, BNIP3L, BPGM, BPHL, BST1, BYSL, C6orf62, CACNA2D1, CAMSAP2, CAV2, CAVIN3, CBLL1, CCDC69, CCL18, CCN2, CD164, CD82, CDA, CDC42EP1, CDC42EP2, CDH17, CDYL, CEP170B, CERS2, CHML, CHPF, CIB1, CITED2, CLASP1, CLEC2B, CLIC3, CNN2, CNTNAP1, COG2, COL3A1, COL5A1, COL5A2, COL6A2, COX10, CR1, CREB3L1, CREB5, CRK, CRP, CRYAB, CRYZ, CSNK2A1, CSTF1, CTBS, CTPS1, CTSE, CUL5, CXCL5, CYP1B1, CYP4F12, DDIT4, DDR2, DDX10, DEDD, DEPDC5, DEPP1, DGCR2, DGKA, DHRS7, DHX9, DKK1, DKK3, DLAT, DNPH1, DRC3, DRC8, DUSP3, DVL1, DYRK3, ECD, ECE1, ECM1, EFCAB11, EFEMP1, EFEMP2, EFHD2, EFNB1, EHMT2, EI24, EIF4ENIF1, ELAC1, ELAC2, ELK3, ELK4, EMILIN1, EMP1, EMP3, ENAH, EPHA2, EPRS1, ETNPPL, ETV7, EVC, FABP1, FAM53C, FAP, FARP1, FASTKD5, FBN1, FBXO28, FBXO9, FBXW11, FBXW7, FGF1, FGFR4, FH, FKBP10, FMO2, FRMD4A, FUT2, FUT8, FXR2, FXYD2, FXYD3, GAL3ST1, GALNT11, GAS1, GATA6, GCC1, GCNT4, GEM, GEMIN4, GGPS1, GMNN, GNA15, GON4L, GOT1, GPATCH2, GPATCH4, GPR137B, GPR75, GPRC5A, GRIN2D, GSTP1, GTF3A, H1-3, H3C6, H4C6, HABP2, HEATR1, HECA, HK2, HKDC1, HNF1B, HNRNPU, HOOK1, HOPX, HPGD, HSPG2, IARS2, IBA57, ICAM2, ICE1, IER5, IFI27, IFNGR1, IFNGR2, IGF2BP2, IGF2BP3, IL11RA, IL17RB, IL2RG, IMPACT, IMPG2, INF2, INPP1, INTS11, INTS7, IRAK3, IRF2, ITGA3, ITGB6, ITIH5, ITPA, KANK1, KCNE4, KCNMB4, KCNN4, KCTD3, KIFAP3, KLF5, KLHL12, KLHL20, KLHL22, KMT5A, KSR1, LAMP2, LANCL1, LARS1, LBR, LCK, LCMT2, LGTN, LIMA1, LPGAT1, LRP1, LRRC32, LRRC37A2, LSP1, LTBP4, LY75, LYZ, MALL, MAN2A1, MANSC1, MAOB, MAP3K5, MAPK3, MAPRE2, MARCKSL1, MCCC1, MDM4, MED17, MED20, MED31, MED7, MEGF8, METTL18, MFAP2, MGAT3, MIEF1, MISP, MKKS, MLH3, MLXIP, MMP14, MMP28, MORC2, MOXD1, MPC2, MRM3, MRPL2, MRPL24, MRPL35, MRPL46, MRPS14, MRPS16, MRPS30, MRS2, MSC, MT1G, MT1X, MT2A, MTERF4, MTHFD2, MTMR11, MTR, MUC1, MUC5B, MX2, MXRA8, MYB, MYD88, MYL9, MZF1, NAB1, NCOR2, NDRG1, NDUFA2, NDUFAF1, NDUFAF5, NDUFB2, NDUFS2, NECTIN3, NET1, NF2, NFS1, NIBAN1, NNT, NOVA2, NPDC1, NRP2, NRSN2, NUCB2, NUDCD3, NUP133, NUP153, NVL, ODR4, OGFOD1, ONECUT1, PACRG, PALLD, PAPSS2, PAQR3, PARP1, PATZ1, PBX3, PCBD1, PCCA, PCK2, PCNX2, PDE4DIP, PDGFD, PDLIM3, PDLIM4, PDZK1, PDZRN3, PEG10, PELI2, PEX14, PEX19, PGBD5, PHGDH, PHYHIP, PIAS2, PIGC, PIK3C2G, PIP5K1A, PLA2R1, PLAC8, PLEKHM2, PLTP, PMM1, PMP22, POGK, POGZ, POLR1C, POLR2F, PPARGC1A, PPM1B, PPOX, PPP2R3A, PRCC, PREPL, PRKAA2, PRKCD, PRLR, PROCR, PROX1, PRPF3, PRR3, PRSS12, PRSS3, PSEN2, PSG4, PSMB6, PTGIS, PTGS2, PTK2B, PTPRF, PTPRR, PTS, PUS3, QPCT, RAB28, RAB31, RAB3GAP2, RAB4A, RANGAP1, RAPGEFL1, RARB, RARRES1, RASL11B, RBBP5, RBM34, RBM7, RBMS1, RCN1, RCN3, RCOR3, RHOBTB1, RHOF, RIN2, RMND5B, RNF130, RNF14, RNF19A, RNF19B, RNF5, RO60, ROR2, RPP25, RPS6KA1, RPS6KC1, RRAS, RRH, RRP15, SAYSD1, SCAMP3, SCNM1, SCTR, SCYL3, SDF4, SDHC, SDHD, SEC24D, SEH1L, SELENOW, SEMA3A, SEMA7A, SERPINA6, SERPINB1, SERPINB5, SETDB1, SFT2D2, SGCA, SGCE, SIPA1, SKI, SLC13A1, SLC22A5, SLC25A23, SLC25A44, SLC2A5, SLC30A9, SLC38A1, SLC44A4, SLC6A16, SMAD2, SMG5, SMG7, SMIM7, SMPDL3B, SMYD2, SNCA, SNRPE, SORD, SPAG4, SPINK1, SPP1, SPTBN5, SPTSSA, SRP9, SRPK2, SSR2, STX11, SUCO, SULT1B1, SULT1E1, SUPV3L1, SV2A, SYK, SYNGR1, SYTL2, TAF5L, TAGLN, TBC1D16, TBC1D19, TBC1D8, TCF21, TCTA, TFB2M, TGFB1I1, TGFB2, THAP1, THBS2, TIMM17A, TIMM22, TIMM23, TIMM44, TIMM8A, TIMP1, TM4SF4, TM4SF5, TMBIM1, TMC6, TMC7, TMCO1, TMEM183A, TMEM209, TMEM47, TOM1L2, TOMM20, TOMM22, TOPORS, TOR1AIP1, TOX3, TP53, TPK1, TPM2, TPSAB1, TRAF3IP2, TRAM2, TRAPPC4, TRIM26, TRIM31, TRIM32, TRIM52, TRMT1L, TRPV2, TSEN34, TSPAN1, TSPAN13, TUT4, TWF2, UBAP2, UBAP2L, UCHL5, UFC1, UNC5C, UTP25, VASP, VCAM1, VCPIP1, VDR, VEGFC, VILL, VN1R1, VPS72, WARS2, WDR12, WDR26, WDR3, XPNPEP1, XPNPEP3, YIPF3, YPEL1, YTHDC2, ZBTB18, ZBTB20, ZBTB33, ZBTB48, ZC3H7B, ZDHHC3, ZFP36L1, ZFPM2, ZHX3, ZKSCAN5, ZNF124, ZNF134, ZNF146, ZNF155, ZNF177, ZNF202, ZNF212, ZNF222, ZNF224, ZNF225, ZNF226, ZNF232, ZNF264, ZNF304, ZNF350, ZNF432, ZNF45, ZNF451, ZNF473, ZNF480, ZNF507, ZNF550, ZNF562, ZNF587, ZNF623, ZNF669, ZNF672, ZNF692, ZNF749, ZSCAN16, ZSCAN2, ZSCAN9

Column: mmc3.xlsx-Table_S2A-Sia_et_al
Genes (1415): A1BG, AAAS, ABCA1, ABCA8, ABCB6, ABCB7, ABCC3, ABCE1, ABHD17B, ABHD8, ABL1, ACAD10, ACAD11, ACADM, ACBD3, ACER3, ACO1, ACSL3, ACTA2, ACTB, ACTR1A, ACTR3, ACTR6, ACTRT1, ACVR1, ACYP2, ADCY3, ADCY6, ADGRF5, ADNP, ADO, AGAP6, AGGF1, AGPAT3, AGTPBP1, AHCY, AHCYL1, AHSA1, AIRE, AK3, AKAP1, AKAP9, AKR1C3, ALDH7A1, ALG3, ALG5, ALS2, AMMECR1L, ANGPTL2, ANKRD10, ANKRD17, ANKRD44, ANKRD6, ANTXR2, ANXA4, AP1M1, AP1S1, AP1S2, APEX2, APP, APPBP2, APRT, ARFGAP2, ARGLU1, ARHGAP1, ARHGAP17, ARHGAP18, ARHGAP21, ARHGAP33, ARHGDIA, ARHGDIB, ARHGEF12, ARHGEF18, ARHGEF2, ARHGEF6, ARID1A, ARIH1, ARL13B, ARL16, ARL5B, ARL6IP5, ARPC2, ARPC5, ARPP19, ASB1, ASCC2, ASXL1, ATF6, ATOSB, ATP1B1, ATP1B3, ATP5F1B, ATP5MF, ATP5PD, ATP5PO, ATP6AP2, ATP6V0E1, ATP6V1A, ATP6V1F, ATP6V1G1, AUTS2, B2M, B4GALT3, BACE2, BAG5, BAZ2B, BCL3, BCL9, BCS1L, BEND3, BICRAL, BIRC2, BIRC6, BLOC1S5, BLVRA, BNIP2, BNIP3L, BOD1L1, BRD2, BRD7, BRIP1, BRIX1, BRPF1, BRWD3, BSCL2, BSG, BTBD1, BTG3, BTN2A1, BTN3A1, BUB3, BZW2, C1GALT1, C1GALT1C1, C1S, C2CD5, CA5B, CADPS2, CALCOCO1, CALM2, CAMK2G, CAMK2N1, CAMSAP2, CANX, CAPN2, CAPRIN1, CARD6, CARS1, CARS2, CASP4, CAST, CAT, CAVIN1, CBR4, CBX5, CCBE1, CCDC112, CCDC14, CCDC82, CCDC88A, CCDC92, CCL5, CCNB1, CCND1, CCND3, CCNH, CCNI, CCNK, CCNY, CCP110, CCPG1, CCT6A, CCT8, CD58, CD96, CD99L2, CDAN1, CDC16, CDC23, CDC26, CDC37L1, CDC50B, CDC5L, CDH1, CDK11B, CDK2, CDKN1B, CDKN2AIP, CDKN2D, CEBPB, CEBPZ, CELF2, CEP290, CEP44, CEP97, CERK, CETN2, CFL1, CGGBP1, CGNL1, CHCHD2, CHD1, CHD2, CHD4, CHD7, CHD8, CHD9, CHMP1B, CHMP2B, CHSY1, CISD1, CIT, CLCC1, CLDN12, CLIC1, CLIC4, CLIP1, CLNS1A, CMC1, CMTR2, CNBP, CNDP2, CNIH4, CNN3, CNOT1, CNOT2, CNPY3, COA4, COL4A1, COL5A1, COL5A2, COL6A3, COL8A1, COMMD1, COP1, COPA, COPG1, COPS7A, COPS8, COX4I1, COX5A, COX7B, COXFA4, CPE, CPSF2, CRBN, CRIP1, CRIP2, CRY1, CRYBB2, CS, CSF1R, CSRNP1, CSRP1, CSTF2, CTBS, CTDSP2, CTDSPL, CTNNA1, CUEDC1, CUL4B, CUL5, CUX1, CWC15, CWF19L1, CXXC1, CYB5B, CYFIP2, CYP4B1, CYP4V2, CYP51A1, DAAM1, DACT3, DAGLB, DAP, DARS1, DBN1, DBNL, DCAF6, DCBLD1, DCTN3, DCTN4, DCUN1D4, DDB1, DDHD2, DDIT3, DDOST, DDX17, DDX27, DDX39A, DDX42, DDX5, DDX6, DEDD2, DEK, DENR, DHX9, DIMT1, DIS3L, DKC1, DMC1, DMPK, DMTF1, DNAJA1, DNAJA2, DNAJB11, DNAJB12, DNAJB14, DNAJC10, DNAJC15, DNAJC8, DNAL1, DNASE2, DNM1L, DNTTIP2, DOK3, DPM1, DPYSL2, DR1, DRAM2, DRAP1, DSCAM, DST, DTX2, DUS2, DUS4L, DUSP5, DUX4, DUX5, DYNC1H1, DYNC2LI1, DYNLL1, DYNLL2, DYRK1A, E2F3, E2F4, EBNA1BP2, ECI2, EEF2K, EFNA1, EID2B, EIF1, EIF1AX, EIF2AK1, EIF3C, EIF3J, EIF3M, EIF4A2, EIF4A3, EIF5B, ELK4, ELL, ELOB, ELOC, ELOVL5, ELOVL6, EMC1, EMC6, EMD, ENPP5, ENSA, ENTPD7, EPG5, ERAL1, ERBB2, ERBIN, ERGIC2, ERO1A, ERP29, ESAM, ETF1, ETFRF1, ETS1, EWSR1, EXOC4, EXOC6, EXOC7, EXOSC3, EXOSC8, F11R, F2RL1, FAF1, FAF2, FAHD2A, FAM107B, FAM117B, FAM120A, FAM133B, FAM177A1, FAM43A, FANCI, FAR1, FAU, FBL, FBXO3, FBXO38, FCSK, FDX1, FERMT2, FEZ2, FGD2, FH, FHL2, FIZ1, FKBP11, FKBP2, FKBP4, FKTN, FMC1, FNDC1, FNTA, FPR3, FRG1, FRMD4A, FSCN1, FXR1, GABARAPL1, GADD45GIP1, GAGE4, GAK, GAPDH, GATA4, GBP2, GCLM, GDI1, GDI2, GFM1, GFOD2, GIGYF1, GIMAP7, GLOD4, GLRX3, GLRX5, GMFB, GMFG, GNA13, GNB1, GNG10, GNG11, GNG12, GNG2, GNL3L, GNS, GOLGA4, GOLGA7, GOLGA8B, GOLPH3, GORASP2, GP6, GPR180, GPR65, GPX4, GRK3, GRM6, GRSF1, GSDMB, GSDME, GSK3B, GSTK1, GSTO1, GSTP1, GTF2H1, GTPBP10, GTPBP4, GTPBP8, GUF1, H1-0, H2AC20, H4C3, HACD3, HACD4, HACL1, HADHA, HADHB, HAGH, HARS2, HAUS2, HAVCR2, HCFC1, HCST, HDAC1, HDAC8, HDGFL3, HEATR3, HEBP2, HECTD3, HECW2, HERC4, HERPUD1, HES1, HEYL, HIBADH, HIF1A, HIF1AN, HIGD1A, HIGD2A, HLA-DMA, HMGB1, HMGB2, HMGB4, HMGCS1, HNRNPD, HNRNPK, HNRNPUL1, HRAS, HRH4, HSD17B12, HSP90B1, HSPA13, HSPA1A, HSPA2, HSPB1, HSPBAP1, HTATSF1, IBTK, IDH1, IER3IP1, IER5, IFI16, IFI27L2, IFITM1, IFITM2, IFITM3, IFNAR2, IFT74, IGFBP5, IKBKG, IKZF4, IKZF5, IL10, IL18BP, IL19, IL34, IMP3, IMPA1, IMPDH1, ING2, INO80B, IPO11, IRAK1BP1, IRF1, ISY1, ITCH, ITGA5, ITGA8, ITGAV, ITGB1, ITGB5, ITPR3, ITPRIP, JADE3, JOSD1, KANSL1, KAT8, KATNIP, KCNE4, KCNJ4, KCNK1, KCNS3, KCTD12, KCTD15, KCTD20, KCTD6, KCTD9, KDM2B, KHDRBS1, KHSRP, KIAA1191, KIF1B, KIF20B, KIF5B, KIZ, KLF11, KLF5, KLHDC2, KLHDC3, KLHDC4, KLHL22, KPNB1, KRT8, LAMB1, LAMP2, LAMTOR3, LANCL1, LARP1B, LARP4, LARP7, LARS1, LAS1L, LCOR, LCP1, LDHA, LDLR, LEMD2, LEMD3, LEPROT, LETMD1, LMBRD1, LMTK3, LPXN, LRRC10, LRRC37B, LSM1, LSM2, LSM3, LTA4H, LTBR, LUC7L3, LY75, LYPLAL1, LYRM1, LYVE1, LZTR1, MADD, MAGI3, MAK16, MAP2K4, MAP3K2, MAP3K7, MAP4K5, MAP7, MAPK8, MAPKAP1, MAPKAPK3, MAPKAPK5, MAPRE1, MAPRE2, MARCKS, MARCKSL1, MASTL, MAT2B, MBNL2, MCFD2, MCM8, MCRS1, MCTS1, MDH1, MED21, MED22, MED6, MED7, MERTK, METAP2, METTL21A, MFSD1, MGMT, MID1IP1, MIDN, MIER1, MIF, MITD1, MIX23, MKNK2, MKRN1, MMUT, MON2, MPC1, MPDZ, MPZL1, MRFAP1, MRPL1, MRPL17, MRPL22, MRPL24, MRPL34, MRPL41, MRPL47, MRPS17, MRPS18B, MRPS22, MRPS26, MRPS28, MRPS31, MRPS6, MRPS7, MS4A4A, MSH6, MSRB2, MTARC2, MTCH1, MTF2, MTIF3, MTMR4, MTMR6, MTPN, MTREX, MTSS1, MTX2, MVB12A, MYCBP2, MYH10, MYH9, MYL6, MYL6B, MYL9, MYO10, MYO1B, MYO1E, MZF1, NAA15, NAA30, NACA, NAMPT, NANP, NARS1, NAV2, NBPF1, NCAPD2, NCBP2, NCKAP1, NCKIPSD, NCOR2, NDE1, NDFIP1, NDN, NDST1, NDUFAB1, NDUFB10, NDUFB3, NDUFB8, NDUFS5, NDUFV2, NECTIN3, NEDD9, NFE2L2, NFE2L3, NFKB1, NFKBIE, NFU1, NHERF2, NHLRC3, NIN, NINJ1, NIPBL, NLGN2, NNT, NOC3L, NONO, NOP10, NOTCH1, NOTCH2NLA, NOX4, NPEPL1, NPL, NR1D1, NR2C2AP, NR2F2, NRARP, NSD1, NSD3, NSMAF, NSUN2, NT5C3A, NT5DC1, NT5E, NUAK1, NUCLEOLIN, NUDT3, NUFIP2, NUMB, NUP205, NUSAP1, NXT2, OCLN, ODC1, OGT, OLFML1, OMA1, OR1J1, ORC2, ORC6, OSBP, OSBP2, OSBPL2, OSBPL3, OSBPL7, OSBPL8, OSGEP, OSTC, OVGP1, OXR1, P3H2, PABIR2, PAF1, PAFAH1B2, PAFAH1B3, PAK1IP1, PAM, PAPOLA, PAPSS1, PAQR7, PARD6B, PARD6G, PARN, PARP1, PARP3, PCBP2, PCED1B, PCM1, PDCD10, PDCD5, PDCD7, PDE8A, PDF, PDGFRA, PDGFRB, PDHB, PDIK1L, PEA15, PEDS1, PEX1, PFAS, PFDN1, PFDN5, PFN1, PGAM4, PGF, PGK1, PGRMC2, PHB1, PHF20L1, PHF23, PHF5A, PHLDB1, PHLDB2, PHYKPL, PI4KA, PICALM, PICK1, PIGV, PIGW, PIK3C2A, PIK3CA, PIK3IP1, PIK3R2, PJA2, PLAAT3, PLCB3, PLD1, PLEK, PLEKHA5, PLEKHH3, PLIN3, PLOD1, PLSCR3, PMPCB, PNN, PNO1, PNPLA6, PNPO, POFUT3, POGLUT3, POLK, POLR1A, POLR2J3, POLR3C, POLR3GL, POMGNT1, PON2, PPCS, PPIB, PPIC, PPM1A, PPM1B, PPM1K, PPME1, PPP1CB, PPP1CC, PPP1R21, PPP2CA, PPP2R1A, PPP2R2A, PPP4R1, PPP6C, PPP6R3, PPRC1, PPT1, PPTC7, PQBP1, PRAF2, PRCP, PRDX4, PRIM2, PRKAR1A, PRKCB, PRKDC, PRMT7, PRORP, PRP4K, PRPS2, PRR13, PRRC1, PRSS23, PSAP, PSD4, PSMA4, PSMA6, PSMB6, PSMC3, PSMC5, PSMD10, PSMD14, PSMD8, PSME1, PSME4, PSMF1, PSTK, PTBP3, PTCD1, PTGES3, PTGR2, PTMA, PTS, PTTG1, PTTG1IP, PUS3, PYGO2, PYM1, QDPR, R3HDM1, RAB10, RAB11A, RAB11FIP2, RAB11FIP3, RAB25, RAB2B, RAB35, RAB5A, RAB5B, RAB6A, RAB7A, RAB8B, RAB9A, RABAC1, RABGAP1, RABGEF1, RAD21, RAD23A, RALA, RALBP1, RALGAPA1, RALGPS2, RAMAC, RAP1B, RAP2A, RASA1, RASEF, RASSF2, RAX2, RBBP4, RBBP9, RBM12, RBM12B, RBM14, RBM22, RBM25, RBM4, RBM45, RBM6, RC3H2, RCE1, RDH10, RDH14, RECK, REEP5, REST, REXO1, RFTN1, RFX4, RGPD2, RGS2, RHBDD1, RHBDF1, RHBDF2, RHOA, RHOQ, RHPN2, RIF1, RILPL1, RIOK2, RNASEH2A, RNASET2, RNF114, RNF115, RNF123, RNF14, RNF181, RNF19A, RNF19B, RNF213, RNF214, RNF34, RNGTT, RNPEP, ROR2, RP9, RPA1, RPA2, RPF2, RPL10A, RPL11, RPL23, RPL23A, RPL34, RPL36AL, RPN2, RPP21, RPS13, RPS20, RPS27, RPS27A, RPS3A, RPS4X, RPS6, RPS9, RPUSD2, RPUSD4, RRAGB, RRAS, RRM2B, RRP7A, RSRC2, RTCA, RTL8C, RUVBL1, S100A10, S100PBP, SACK1H, SACM1L, SASS6, SAT1, SBDS, SCAF1, SCAMP1, SCARB2, SCD, SCFD1, SCO1, SCOC, SCRN1, SCYL2, SDAD1, SDF2, SEC22A, SEC31A, SEC61B, SEC63, SELENOW, SEPHS2, SETD7, SF3B4, SFXN4, SH3BGRL2, SH3BP4, SH3D19, SH3GLB1, SH3PXD2A, SHISA5, SHMT2, SIPA1, SIX5, SKAP1, SLC12A6, SLC1A5, SLC22A15, SLC25A13, SLC25A28, SLC25A32, SLC25A46, SLC29A1, SLC30A7, SLC33A1, SLC35A1, SLC35B4, SLC36A4, SLC38A1, SLC38A2, SLC39A6, SLC40A1, SLC44A1, SLC44A2, SLC4A5, SLC6A1, SLC7A1, SLC8B1, SLU7, SLX1A, SLX1B, SMAD6, SMARCA2, SMARCA5, SMARCD1, SMARCE1, SMC3, SMG1, SMG5, SMNDC1, SMUG1, SNAI2, SNAP23, SNAPC2, SND1, SNRK, SNRPD2, SNRPF, SNRPG, SNRPN, SNTB1, SNTB2, SNTN, SNX11, SNX19, SNX22, SNX3, SOX4, SP1, SP110, SP4, SPAG1, SPAG9, SPAST, SPATS2, SPECC1, SPECC1L, SPG11, SPHK2, SPI1, SPIN4, SPNS1, SPOCK2, SPRED1, SPRY2, SPRYD3, SPRYD4, SPSB3, SPTBN5, SQLE, SRFBP1, SRM, SRP72, SRP9, SRPK1, SRRM1, SRRM2, SRSF1, SRSF6, SS18L2, SSBP1, SSBP2, SSPN, SSU72, ST13, STAMBP, STAU1, STK25, STK26, STK3, STK4, STRAP, STT3B, STX7, STXBP3, SULF2, SUMF1, SUMO4, SUV39H1, SUZ12, SYNCRIP, SYTL2, SYTL4, TACO1, TACSTD2, TADA1, TAF10, TAF15, TAF1C, TAF1D, TAF5L, TAF9, TAFA4, TAPBPL, TBC1D16, TBC1D20, TBCB, TBCD, TBK1, TCEAL8, TCERG1, TCF12, TCF25, TCF4, TCP1, TGOLN2, THOC3, THY1, TIAL1, TICAM2, TIE1, TIMM23, TIMM44, TIPE1, TIPIN, TJAP1, TJP1, TLE5, TLK1, TLN1, TM2D1, TM9SF2, TMBIM4, TMED10, TMED2, TMED5, TMED7, TMEM126B, TMEM144, TMEM14A, TMEM14C, TMEM150A, TMEM156, TMEM165, TMEM176A, TMEM205, TMEM216, TMEM218, TMEM47, TMEM59, TMEM98, TMEM9B, TMPO, TMSB4X, TMX1, TNIP3, TNK2, TNPO2, TOB1, TOGARAM1, TOMM34, TOMM40, TP53BP2, TP53INP1, TPM3, TRA2A, TRA2B, TRAM1, TRAPPC4, TRAPPC6B, TRAPPC8, TRIM3, TRIM59, TRIT1, TRPC4AP, TSC22D2, TSHZ3, TSLIG3A, TSN, TSPAN31, TSPAN9, TSPYL4, TST, TTC19, TTC3, TTC32, TUBA1B, TUBA1C, TUBA4A, TVP23B, TWF1, TXLNA, TXNDC15, TXNDC17, TXNDC9, TYK2, TYW2, U2AF2, UBA2, UBA6, UBAP2L, UBB, UBE2D2, UBE2D4, UBE2E1, UBE2F, UBE2J1, UBE2N, UBE3A, UBE3B, UBE3C, UBIAD1, UBLCP1, UBP1, UBQLN1, UBQLN2, UBXN1, UBXN4, UEVLD, UGP2, UHMK1, ULK1, UPF3B, UPRT, UQCC1, UQCRQ, URM1, UROS, USP11, USP28, USP48, USP49, USP6NL, USP8, UTP23, UVSSA, VAMP7, VBP1, VDAC1, VDAC3, VEZF1, VGLL4, VIM, VMP1, VPS29, VPS35, VPS36, VPS37A, VPS37C, WBP11, WDFY1, WDR1, WDR33, WDR55, WDR59, WDR75, WFS1, WSB2, XPNPEP3, XPO1, XPO4, XPR1, XRCC5, XRN1, XYLT2, YARS1, YES1, YIPF3, YME1L1, YPEL5, YTHDC1, YTHDF2, YWHAB, YWHAG, YWHAH, YWHAQ, YY1, ZBED4, ZBTB33, ZC2HC1A, ZC3HAV1L, ZC3HC1, ZDHHC5, ZFAND2B, ZFP36L1, ZFP36L2, ZFP42, ZFP90, ZFP91, ZFR, ZFTRAF1, ZMAT2, ZMAT5, ZMPSTE24, ZMYM1, ZMYND11, ZNF117, ZNF146, ZNF175, ZNF195, ZNF207, ZNF217, ZNF22, ZNF223, ZNF225, ZNF266, ZNF326, ZNF37A, ZNF410, ZNF420, ZNF43, ZNF460, ZNF473, ZNF484, ZNF493, ZNF511, ZNF521, ZNF529, ZNF573, ZNF581, ZNF608, ZNF622, ZNF624, ZNF627, ZNF684, ZNF706, ZNF708, ZNF76, ZNF780B, ZNF821, ZNF875, ZNG1A, ZNG1E, ZNRF2, ZRANB1, ZSWIM1, ZYG11B, ZYX

Column: mmc4.xlsx-Table_S3A-Song_et_al
Genes (1880): A1CF, AAMDC, AAMP, ABCC3, ABCD3, ABHD11, ABHD17C, ABHD2, ABI2, ABLIM1, ACADVL, ACBD3, ACBD5, ACO2, ACOX1, ACP1, ACSL3, ACSM2B, ACSM3, ACTG1, ACTN4, ADAM9, ADAR, ADH1C, ADI1, ADIPOR1, ADIRF, ADNP, AFDN, AFG3L2, AGAP1, AGPAT2, AGR2, AGR3, AGRN, AGT, AHCY, AHCYL1, AHNAK2, AIDA, AIG1, AIMP1, AK2, AK4, AKAP1, AKAP12, AKAP9, AKR1B10, AKR1C1, AKR1C2, AKR1C3, AKR7A3, ALB, ALCAM, ALDH1A1, ALDH2, ALDH3A2, ALDH7A1, ALDOA, ALG5, ALKAL2, ALKBH7, AMBP, AMN, AMOTL2, ANAPC11, ANG, ANGPTL1, ANGPTL4, ANKLE2, ANKRD1, ANO6, ANPEP, ANXA11, ANXA13, ANXA2, ANXA3, ANXA4, ANXA9, AOPEP, AP1M2, AP1S1, AP2B1, APCDD1, APCS, APH1A, APLP2, APOB, APOH, APOL1, APOL2, APP, APPL2, AQP1, AQP3, ARF1, ARF5, ARHGAP12, ARHGAP21, ARHGAP29, ARHGAP32, ARHGAP5, ARHGEF12, ARHGEF16, ARHGEF28, ARHGEF35, ARHGEF5, ARL1, ARL14, ARL16, ARL4C, ARL6IP1, ARMC10, ARMCX3, ARPC1A, ARSD, ARSL, ASAP2, ASGR2, ASH1L, ASL, ASPH, ASPHD1, ASS1, ATF2, ATF3, ATF4, ATF6, ATF7, ATIC, ATN1, ATP11A, ATP13A3, ATP1A1, ATP1B1, ATP2A2, ATP5F1A, ATP5F1B, ATP5F1C, ATP5F1D, ATP5MC1, ATP5MC2, ATP5MC3, ATP5ME, ATP5MF, ATP5MK, ATP5PD, ATP5PF, ATP5PO, ATP8B1, ATP9A, ATRAID, ATXN2, ATXN7L3B, AZGP1, B3GNT3, B4GALT4, B4GALT5, BAAT, BACE2, BAD, BAG1, BAIAP2L1, BAMBI, BANF1, BAZ1B, BAZ2B, BCAM, BCAP31, BCAR1, BCL2L1, BCL7A, BCO2, BEX3, BHLHE41, BICC1, BICDL2, BIK, BKGD, BLVRB, BLZF1, BMP2, BMPR2, BNIP3, BOD1, BOK, BPTF, BRI3, BRI3BP, BROX, BSG, BTF3, BUD23, BUD31, C12orf57, C12orf75, C19orf33, C1R, C1RL, C1S, C1orf116, C1orf122, C1orf198, C1orf210, C1orf35, C2CD4A, C3, C5, C5orf15, C5orf24, C5orf46, C6orf132, C8G, C8orf33, CA12, CA2, CA9, CACNA1D, CADM1, CALM2, CALU, CAMK2N1, CAMSAP2, CANT1, CANX, CAPN1, CAPN2, CAPN5, CAPN8, CAPS, CARHSP1, CAST, CAV1, CAV2, CAVIN3, CBLC, CBR4, CBX1, CBX3, CBX5, CCDC14, CCDC198, CCDC34, CCDC47, CCDC50, CCDC6, CCDC9B, CCL20, CCN1, CCND1, CCPG1, CCT2, CCT3, CCT5, CCT6A, CD151, CD24, CD2AP, CD46, CD59, CD63, CD9, CDC42BPA, CDC42BPB, CDC42EP1, CDC42EP4, CDC42EP5, CDC50B, CDH1, CDH2, CDH6, CDHR5, CDK2AP1, CDK2AP2, CDK4, CDKN2A, CEACAM5, CEACAM6, CEACAM7, CEBPB, CEBPD, CENPX, CEP170, CEP70, CEP95, CERS2, CETN2, CFAP298, CFAP36, CFAP68, CFB, CFDP1, CFTR, CGN, CHCHD10, CHCHD2, CHCHD5, CHD9, CHDH, CHML, CHMP2A, CHMP3, CHMP4B, CHMP4C, CHP1, CHPF, CHPT1, CHST9, CHTOP, CIMAP1B, CISD1, CISD3, CITED4, CKAP4, CKB, CKS1B, CLCN3, CLDN1, CLDN10, CLDN12, CLDN15, CLDN18, CLDN23, CLDN3, CLDN4, CLDN7, CLDN9, CLINT1, CLIP2, CLMN, CLRN3, CLTA, CLTB, CLTC, CLU, CMBL, CMPK1, CMYA5, CNIH4, CNN3, CNOT12, CNPY2, CNTNAP3B, COA3, COA4, COBL, COBLL1, COL16A1, COL18A1, COL27A1, COMT, COMTD1, COPB2, COPG1, COPRS, COPS5, COPS7A, COPZ1, COQ9, COX20, COX4I1, COX5A, COX5B, COX6A1, COX6B1, COX6C, COX7A2L, COX7B, COX7C, COX8A, COXFA4, COXFA4L2, COXFA4L3, CP, CPB2, CPD, CPE, CPNE3, CPNE8, CRABP2, CRACR2B, CRB3, CREB3L1, CREB5, CRIM1, CRIP2, CRLS1, CRP, CRYAB, CRYZ, CSNK1E, CSNK2A1, CSPP1, CSTB, CTBP2, CTDSPL, CTNNA1, CTNND1, CTSE, CTSH, CTTN, CTTNBP2, CTTNBP2NL, CUEDC1, CUX1, CX3CL1, CXADR, CXCL1, CXCL2, CXCL3, CXCL5, CXCL6, CXCL8, CXXC5, CYB561, CYB5A, CYB5R3, CYC1, CYP2S1, CYP3A5, CYREN, CYS1, CYSTM1, CYTH2, DAD1, DAG1, DAP, DBI, DBN1, DCAF6, DCBLD2, DCDC2, DCTN2, DCTPP1, DDAH1, DDAH2, DDIT3, DDR1, DDRGK1, DDT, DDX1, DDX42, DECR2, DEFB1, DEGS2, DENND2B, DEPP1, DERA, DHCR24, DKK1, DLGAP4, DMKN, DMTN, DNAH14, DNAH5, DNAJB2, DNAJC10, DNAJC19, DNAJC22, DNALI1, DNM1, DNPEP, DNPH1, DOCK1, DOCK5, DOK4, DPCD, DPY30, DPYSL2, DSC2, DSEL, DSG2, DSP, DST, DSTN, DTYMK, DUOX2, DUOXA2, DUSP23, DUSP3, DYNC1I2, DYNC1LI2, DYNC2I1, DYNC2I2, DYNC2LI1, DYNLL1, DYNLRB1, EBAG9, EBNA1BP2, EBPL, ECHDC2, ECHS1, ECI1, EDN1, EEF1A2, EEF1B2, EEF1E1, EEF2, EEPD1, EFHC1, EFNA1, EGFR, EGLN1, EGLN3, EGR1, EHF, EI24, EIF2AK1, EIF2S3, EIF3B, EIF3E, EIF3H, EIF4B, EIF4EBP1, EIF4G1, EIF6, ELF3, ELK4, ELMO3, ELOB, ELOC, ELOVL7, EMC2, EMC4, EMP2, ENAH, ENC1, ENDOD1, ENO2, ENOSF1, EPB41L1, EPB41L4A, EPCAM, EPDR1, EPHB4, EPHX1, EPN1, EPN2, EPPK1, EPRS1, EPS8, EPS8L1, EPS8L2, EPS8L3, ERBB2, ERBB3, ERGIC1, ERGIC3, ERICH5, ERLN, ERN2, ERO1A, ERRFI1, ESD, ESF1, ESRP1, ESRRA, ESYT2, ETFB, EXT1, F11R, F2RL1, F3, F5, FABP1, FAHD1, FAIM, FAM110C, FAM114A1, FAM162A, FAM171A1, FAM222B, FAM3B, FAM3D, FARP1, FARP2, FASN, FAT1, FBLIM1, FBXO21, FBXO22, FDCSP, FDPS, FERMT1, FGA, FGB, FGD4, FGD6, FGFR1, FGFR2, FGFR3, FGFR4, FGG, FGGY, FGL1, FH, FHL2, FIS1, FKBP2, FKBP9, FLNB, FLRT3, FMO5, FN1, FNBP1L, FNDC3B, FNDC4, FOXA1, FOXA2, FOXC1, FOXQ1, FRMD4A, FSCN1, FST, FSTL3, FXYD2, FXYD3, FZD1, FZD5, GABRE, GABRP, GADD45GIP1, GAL3ST1, GALE, GALNT3, GAMT, GAPDH, GAREM1, GAS2L3, GATA6, GATAD1, GATM, GC, GCC2, GCNT3, GCSH, GDF15, GFPT1, GFUS, GGCT, GGT1, GIGYF2, GIPC1, GJB1, GLIS3, GLS, GMDS, GMNN, GNB2, GNG12, GNG5, GOLGA4, GOLGB1, GOLM1, GOLM2, GOLPH3L, GOLT1A, GORASP2, GOSR1, GOT1, GP2, GPAA1, GPATCH2, GPC1, GPI, GPRC5A, GPRC5B, GPRC5C, GPSM2, GPX2, GPX4, GRB10, GRB14, GRB7, GRHPR, GRTP1, GSDMB, GSR, GSTM3, GSTO2, GSTP1, GTF2I, GUK1, GULP1, H1-0, H1-2, H2AC6, H2AJ, H4C3, HABP2, HACD2, HACD3, HACL2, HADHB, HAX1, HCFC1R1, HDGF, HDLBP, HEBP1, HEBP2, HES1, HES4, HGD, HHEX, HIBADH, HINT1, HINT2, HIP1R, HIPK2, HKDC1, HMGA1, HMGB3, HMGCS1, HNF1B, HNF4G, HNMT, HOMER2, HOOK1, HOOK2, HPN, HS3ST1, HSBP1, HSBP1L1, HSD17B11, HSD17B2, HSD3B7, HSP90B1, HSPA5, HSPA9, HSPB1, HSPB8, HYI, IARS2, ID1, ID4, IDH1, IER3, IFI27, IFITM3, IFT172, IFT22, IFT38, IFT43, IFT57, IGF2BP2, IGFBP1, IGFBP2, IGFBP3, IGFBP6, IGSF8, IL13RA1, IL17RE, IL18, ILF2, IMPA2, IMPDH2, INAVA, INF2, INHA, INSIG2, INSR, IQCE, IQCK, IRF2BP2, IRF6, IRS2, ISOC2, ISYNA1, ITGA2, ITGA3, ITGA6, ITGAV, ITGB1, ITGB4, ITGB5, ITGB6, ITGB8, ITIH2, ITIH5, ITPRID2, JAG1, JPT2, JTB, JUP, KANK1, KANK2, KANSL1L, KCMF1, KCNK1, KCTD3, KDELR1, KDELR2, KDELR3, KDM5B, KGD4, KHDC4, KIAA0319L, KIAA1217, KIF12, KIF13B, KIF21A, KIF3B, KIF5B, KIF9, KLF10, KLF3, KLF5, KLF7, KLHDC10, KLHL36, KLHL42, KLK10, KLK11, KNOP1, KPNB1, KRT10, KRT17, KRT18, KRT19, KRT23, KRT7, KRT8, KRT80, KRT81, KRTCAP2, KRTCAP3, KTN1, LACTB2, LAD1, LAMA3, LAMA5, LAMB1, LAMB2, LAMB3, LAMC1, LAMC2, LAMP2, LAMTOR2, LAMTOR5, LAPTM4A, LAPTM4B, LARP1, LARP6, LARS1, LBR, LCN2, LDHA, LDLR, LEFTY1, LEMD1, LEPROT, LGALS2, LGALS3, LGALS3BP, LGALS4, LGR4, LIF, LIMA1, LIMCH1, LIPH, LLGL2, LMAN1, LMAN2, LMNA, LMO4, LMO7, LMTK2, LMTK3, LPGAT1, LPIN3, LPP, LRATD2, LRG1, LRIG3, LRP10, LRP5, LRPPRC, LRRC42, LRRC59, LSM4, LSR, LTAP1, LTBP3, LTBP4, LTBR, LUC7L3, LURAP1L, LY6D, LYPD6B, LYPLAL1, LZTS3, MAB21L2, MACC1, MACROD1, MACROD2, MAFK, MAGED1, MAGEF1, MAGI1, MAGI3, MAGOHB, MAL2, MALSU1, MAN2A1, MANBAL, MAOA, MAOB, MAP1B, MAP1LC3A, MAP2, MAP3K1, MAP3K13, MAP3K20, MAP3K21, MAP4K3, MAP4K4, MAP7, MARCKSL1, MARVELD2, MARVELD3, MAVS, MBOAT2, MCCC1, MCFD2, MCRIP2, MDH1, MDH2, MDK, MDM2, MEAF6, MEIS2, MELTF, MEST, MET, METAP2, METRN, METTL5, MEX3D, MFF, MGAT4B, MGLL, MGST1, MGST2, MGST3, MIA, MIB1, MICALL2, MICOS13, MIF, MINDY2, MISP, MKKS, MKLN1, MLEC, MLF1, MLF2, MLH3, MLPH, MMP15, MMP24OS, MMP28, MMP7, MORF4L2, MORN2, MPC2, MPLKIP, MPST, MPZL1, MRPL12, MRPL13, MRPL14, MRPL15, MRPL21, MRPL22, MRPL24, MRPL27, MRPL3, MRPL32, MRPL36, MRPL40, MRPL43, MRPL45, MRPL51, MRPL52, MRPS12, MRPS14, MRPS15, MRPS16, MRPS18B, MRPS21, MRPS23, MRPS26, MRPS33, MRPS34, MRPS35, MRPS7, MSI2, MSLN, MSMO1, MSMP, MSRB2, MST1R, MT-ATP6, MT-ATP8, MT-CO1, MT-CO2, MT-CO3, MT-CYB, MT-ND1, MT-ND2, MT-ND3, MT-ND4, MT-ND4L, MT-ND5, MT-ND6, MT1E, MT1F, MTA3, MTCL1, MTDH, MTMR11, MTUS1, MTX1, MTX2, MUC1, MUC13, MUC2, MUC3A, MUC5AC, MUC5B, MUC6, MVP, MYDGF, MYEF2, MYEOV, MYG1, MYH14, MYL12B, MYL6B, MYL9, MYO10, MYO1B, MYO1C, MYO1D, MYO1E, MYO5B, MYO6, MYOF, MYRF, MZT2A, MZT2B, NAA20, NAPRT, NARS1, NAXE, NBEAL1, NBR1, NCEH1, NCKAP1, NDRG1, NDUFA1, NDUFA10, NDUFA12, NDUFA13, NDUFA5, NDUFA6, NDUFA7, NDUFA9, NDUFAB1, NDUFAF8, NDUFB10, NDUFB2, NDUFB3, NDUFB4, NDUFB5, NDUFB7, NDUFB9, NDUFC1, NDUFC2, NDUFS1, NDUFS2, NDUFS4, NDUFS5, NDUFS6, NDUFV1, NDUFV3, NEB, NECTIN2, NECTIN4, NEDD4L, NEFL, NENF, NEO1, NET1, NEURL3, NF1, NFE2L2, NFE2L3, NFIB, NFIC, NFIX, NFKBIL1, NGEF, NHERF1, NHERF2, NHP2, NHSL3, NIBAN2, NICOL1, NIFK, NIPSNAP2, NMB, NME1, NME2, NME3, NME4, NME7, NMU, NNMT, NOL3, NPAS2, NPEPPS, NPM1, NPNT, NPW, NQO1, NR0B2, NR2F2, NR2F6, NRBP2, NSRP1, NT5C, NTN4, NTPCR, NTS, NUAK2, NUCKS1, NUDT12, NUDT8, OBSL1, OCIAD1, OCIAD2, OCLN, ODC1, ODR4, OLA1, ONECUT1, ONECUT2, ORC4, ORM1, ORM2, ORMDL2, OS9, OSMR, P4HA2, P4HB, P4HTM, PACSIN2, PAEP, PAFAH1B3, PAICS, PAIP1, PAQR5, PARD3, PARD6B, PATJ, PAWR, PBX1, PBX3, PCBD1, PCBP2, PCCA, PCDH1, PCDHGA10, PCK1, PCLO, PCSK1N, PCYOX1, PDAP1, PDCD5, PDCD6, PDGFA, PDGFC, PDGFD, PDHA1, PDIA3, PDIA4, PDIA6, PDLIM1, PDXDC1, PDXK, PDZD8, PDZK1, PDZK1IP1, PEBP1, PECR, PERP, PFDN2, PFKP, PGRMC1, PGRMC2, PHB1, PHB2, PHF14, PHGDH, PHGR1, PHLDA2, PHLDA3, PHLDB2, PIGP, PIGR, PIK3AP1, PIK3C2G, PITRM1, PKDCC, PKHD1, PKM, PKP3, PKP4, PLA2G10, PLA2G2A, PLAAT3, PLBD1, PLCD3, PLD1, PLEKHA1, PLEKHA5, PLEKHA6, PLIN3, PLK2, PLLP, PLOD2, PLOD3, PLPP2, PLPP5, PLS1, PLS3, PLXNB1, PLXNB2, PMEPA1, PMM1, PMVK, PNKD, PNPLA2, POF1B, POGK, POGZ, POLD2, POLR2H, POLR2I, POLR2J, PON2, PON3, POP7, POU5F1, PPA1, PPARG, PPARGC1A, PPCS, PPDPF, PPFIBP1, PPIA, PPIB, PPIC, PPL, PPP1R12B, PPP1R13L, PPP1R14B, PPP1R16A, PPP1R1B, PPP1R35, PPP1R9A, PPP2CB, PPP2R1A, PPP4R3B, PRDX1, PRDX2, PRDX3, PRDX4, PRDX5, PRDX6, PREPL, PRKAA2, PRKCI, PRKCSH, PRKDC, PROM1, PROS1, PROX1, PRPF6, PRR15L, PRSS2, PRSS22, PRSS23, PRSS3, PRSS8, PRXL2A, PSCA, PSENEN, PSMB2, PSMB4, PSMB5, PSMD1, PSMD4, PSORS1C1, PTGDS, PTGR1, PTH2R, PTK2, PTMS, PTOV1, PTP4A1, PTPA, PTPN11, PTPN12, PTPN13, PTPN14, PTPRD, PTPRF, PTPRK, PTS, PTTG1IP, PUF60, PURB, PXDC1, PXMP2, PYCR1, PYGB, QSOX1, RAB10, RAB11A, RAB11FIP1, RAB13, RAB17, RAB1A, RAB25, RAB2A, RAB34, RAB3IP, RAB40B, RAB4A, RAC1, RALBP1, RALGAPA2, RALGPS2, RAMP1, RAN, RAP1GAP, RAPGEF5, RAPGEFL1, RARRES1, RARRES2, RARS1, RASAL2, RASEF, RASSF6, RASSF7, RASSF8, RB1CC1, RBBP8, RBCK1, RBFOX2, RBIS, RBM47, RBP1, RBP4, RBPMS, RCN1, RCOR3, RDH10, REEP3, REEP6, REG1A, REG3A, REG4, REPIN1, RETREG2, RGS4, RGS5, RHEB, RHOB, RHOC, RHOD, RHOU, RHOV, RHPN2, RIC8B, RIDA, RIF1, RIPK4, RNASE4, RND3, RNF103, RNF128, RNF150, RNF187, RNF5, RO60, ROCK2, ROMO1, RPL13A, RPL22L1, RPL23, RPL26L1, RPL31, RPL37A, RPL7, RPL8, RPLP0, RPN1, RPN2, RPRD1A, RPRD2, RPS16, RPS17, RPS20, RPS27L, RPS5, RRAS, RRBP1, RRP15, RSL1D1, RTKN, RTL8A, RTN3, RTN4, RUSC1, S100A1, S100A10, S100A11, S100A13, S100A14, S100A16, S100A2, S100A6, S100P, SAA1, SACK1H, SBDS, SCARB2, SCCPDH, SCD, SCD5, SCGN, SCNN1A, SCOC, SCP2, SCRN1, SCTR, SDC1, SDC4, SDCBP2, SDCCAG8, SDHA, SDHC, SEC11A, SEC31A, SEC61A1, SEC61G, SEC62, SEL1L3, SELENOM, SELENOP, SELENOS, SELENOW, SEM1, SEMA3B, SEMA3C, SEMA3E, SEMA4B, SEMA6A, SEPHS2, SERINC2, SERPINA1, SERPINA4, SERPINA5, SERPINA6, SERPINB3, SERPINB6, SERPINE1, SERPINE2, SERPING1, SESTD1, SEZ6L2, SF3B4, SF3B6, SFN, SFRP2, SFRP5, SFT2D2, SFTA2, SGCB, SGPP2, SH2D3A, SH2D4A, SH3BP4, SH3D19, SH3RF1, SH3YL1, SHANK2, SHB, SHC1, SHC2, SHROOM3, SHTN1, SIL1, SINHCAF, SKP1, SLC12A2, SLC12A7, SLC16A7, SLC1A1, SLC25A23, SLC25A29, SLC25A3, SLC25A39, SLC2A1, SLC2A4RG, SLC34A2, SLC35F5, SLC37A4, SLC38A1, SLC39A1, SLC39A14, SLC39A4, SLC39A6, SLC3A1, SLC40A1, SLC44A1, SLC44A3, SLC44A4, SLC4A2, SLC4A4, SLC50A1, SLC67A1, SLC6A8, SLC75A1, SLC9D1, SLIRP, SLIT3, SLK, SLPI, SMAD3, SMAD5, SMAGP, SMARCA1, SMIM14, SMIM15, SMIM22, SMIM24, SMIM26, SMURF1, SMYD2, SNAP25, SNAPIN, SNF8, SNORC, SNRPD1, SNRPE, SNRPG, SNRPN, SNX7, SOD3, SORBS1, SORBS2, SOWAHC, SOX4, SOX6, SOX9, SP1, SP3, SPAG16, SPATA20, SPATS2L, SPCS2, SPEG, SPINK1, SPINK4, SPINT1, SPINT2, SPP1, SPR, SPRY2, SPTBN1, SPTSSA, SQOR, SQSTM1, SRD5A3, SRGAP1, SRI, SRP9, SRSF9, SSBP1, SSH3, SSR2, SSR3, ST14, STAP2, STARD10, STAU1, STEAP1, STEAP2, STK3, STOML2, STXBP6, SUCLG1, SUCO, SULT1A1, SULT1C2, SULT1C4, SUMF2, SUMO1, SUMO2, SUN1, SVIL, SYBU, SYCE1L, SYNJ2BP, SYPL1, SYT13, SYT8, TACC1, TACC2, TACSTD2, TAF1D, TAGLN2, TATDN1, TAX1BP1, TAX1BP3, TBCA, TCAF1, TCEA3, TCEAL4, TCEAL8, TCEAL9, TCF7L2, TCIM, TCN1, TCTN1, TEAD1, TES, TESC, TFAP2A, TFCP2L1, TFF1, TFF2, TFF3, TFG, TFPI2, TGFB2, TGIF1, TGOLN2, THAP4, THEM6, THRA, THSD4, TIMM10, TIMM13, TIMP1, TINAGL1, TJP1, TLE1, TM4SF1, TM4SF4, TM4SF5, TM7SF3, TM9SF2, TM9SF3, TMBIM1, TMBIM4, TMBIM6, TMC4, TMC5, TMCO1, TMED10, TMED2, TMED3, TMED4, TMED9, TMEM106B, TMEM106C, TMEM125, TMEM132A, TMEM139, TMEM141, TMEM147, TMEM14C, TMEM176A, TMEM176B, TMEM179B, TMEM184A, TMEM205, TMEM208, TMEM219, TMEM238, TMEM245, TMEM258, TMEM267, TMEM37, TMEM45A, TMEM45B, TMEM54, TMEM59, TMEM63A, TMEM87A, TMEM9, TMEM97, TMEM98, TMPRSS2, TMPRSS3, TMPRSS4, TMSB10, TMT1B, TMX2, TNFAIP2, TNFAIP6, TNFRSF10B, TNFRSF11B, TNFRSF12A, TNFRSF19, TNFRSF21, TNFSF10, TNNT1, TNRC18, TNS1, TOB1, TOM1L1, TOMM20, TOMM7, TOR1AIP2, TOX3, TP53I3, TPBG, TPD52, TPI1, TPM1, TPM2, TPPP3, TPR, TRAF4, TRAK1, TRAM1, TRAP1, TRAPPC4, TRIB1, TRIB3, TRIM28, TRIM31, TRIM47, TRIM56, TRIOBP, TRIP10, TRIP11, TRIP12, TRIP6, TRIQK, TRNP1, TSC22D1, TSHZ2, TSN, TSPAN1, TSPAN12, TSPAN13, TSPAN15, TSPAN3, TSPAN31, TSPAN6, TSPAN8, TSPO, TST, TSTD1, TTC3, TTYH1, TUBA1C, TUBB, TUBB2B, TUFM, TUSC1, TUSC3, TWF1, TXN, TXNDC17, TXNRD1, UBD, UBE2E3, UBE2H, UBE2Z, UBN2, UBXN4, UFC1, UGDH, UGT2A3, UGT2B15, UGT2B7, UHMK1, UNC50, UNC5CL, UPK1B, UQCC3, UQCR10, UQCRB, UQCRC1, UQCRC2, UQCRFS1, UQCRH, UQCRQ, USH1C, USP40, VAT1, VCL, VDAC1, VDAC2, VEGFA, VEPH1, VEZF1, VEZT, VGLL4, VIL1, VILL, VKORC1, VKORC1L1, VMP1, VNN1, VPS25, VPS28, VPS35, VPS41, VPS72, VSIG10, VSIG2, VTCN1, VTN, WASL, WDR13, WDR45B, WDR72, WDR91, WEE1, WFDC2, WNK2, WNT10A, WSB1, WWC1, WWP1, WWTR1, XRCC5, YAP1, YBX3, YIF1A, YIPF2, YIPF3, YIPF6, YWHAE, YWHAG, YWHAQ, ZBTB10, ZBTB20, ZBTB41, ZC2HC1A, ZC3H15, ZCRB1, ZDHHC4, ZFAND1, ZFTRAF1, ZFYVE21, ZG16B, ZKSCAN1, ZMYM4, ZMYND8, ZNF12, ZNF281, ZNF292, ZNF33B, ZNF37A, ZNF518A, ZNF664, ZNF704, ZNF706, ZNF768, ZNHIT1
